Source: Rummagene, which extracts columns of genes from supplementary tables. Genes are given as human symbols even where the study used another organism, and not in the table's order.

Genes (36): ITIH4, TRPM1, FGB, PLBD2, ATXN7, F2, GALNT10, C4A, ADAM15, PRKDC, CYP3A7-CYP3A51P, EPPK1, TACC2, DNAH2, SVIL, PCLO, ASB14, VPS13C, OSBPL6, FCHO2, HMX3, LRP2, KYNU, SYN2, CR2, ERN2, CHD9, CRACDL, SORCS3, TCOF1, COL5A2, OTOP2, WDR81, POTEE, UNC13C, UTP20
Column: BMRI2019-5653424.nxml--Protein_Name
Caption: fold change ≤ −2.0, P < 0.05 in MDR-TB compared with the control group (**Table 2**)  List of peptides differentially expressed in multidrug-resistant tuberculosis compared with the control group (> 2-fold changes and P < 0.05)ATXN7F2PCLOSYN2DNAH2UNC13CCHD9EPPK1KIAA1211LTACC2COL5A2UTP20TCOF1OTOP2FCHO2FGBPOTEEWDR81VPS13CGALNT10PLBD2ASB14PRKDCCYP3A7-CYP3A51PCR2SVILSORCS3ERN2HMX3TRPM1KYNUADAM15OSBPL6ITIH4C4ALRP2

Paper: PMC6354167
